Paper: PMC7295009
Source: Rummagene, which extracts columns of genes from supplementary tables. Genes are given as human symbols even where the study used another organism, and not in the table's order.

Column: v1.xml-Table_2-Gene
Genes (14): VPS25, ALDH3B2, TACC1, KLHL33, SLC1A5, BANP, SLC7A5, DAB2IP, TXNIP, FAM228A, MAN2A2, CDC42BPB, ABCG1, ATP2B1

Column: v1.xml-Table_3-Gene
Genes (12): ZNF609, TXNIP, ZBTB7B, VPS25, SLC43A1, SLC1A5, JDP2, PHGDH, CFLAR, PTBP3, CPT1A, SLC7A11

Column: v1.xml-Table_4-DNAm_annotation
Genes (5): ZNF609, SLC1A5, PHGDH, OCA2, ABCG1

Column: v1.xml-Table_4-GX_annotation
Genes (5): ABCG1, LMNA, SLC1A5, PHGDH, RBPMS2

Column: v1.xml-Table_5-Gene
Genes (23): ATP2B1, TACC1, CDC42BPB, SLC1A5, VPS25, ALDH3B2, KLHL33, SLC43A1, SLC7A5, ABCG1, CFLAR, FAM228A, ZNF609, PTBP3, TXNIP, MAN2A2, ZBTB7B, BANP, CPT1A, PHGDH, DAB2IP, SLC7A11, JDP2

Column: v1.xml-Table_6-Gene
Genes (9): ABCG1, DAB2IP, JDP2, BANP, SLC1A5, ALDH3B2, VPS25, KLHL33, TXNIP
